Paper: PMC6202105
Source: Rummagene, which extracts columns of genes from supplementary tables. Genes are given as human symbols even where the study used another organism, and not in the table's order.

Column: ijmm-42-06-3256.nxml--Gene_symbol
Caption: highly upregulated and downregulated circRNAs, respectively, according to their fold change, are listed in **Table II**  Most differentially expressed circRNA ranked by FC vs. NC group in microarray dataANKRD42LIG3ATICOATDENND5ACDC27ELP2HERC1MMS19TBCKSTXBP5RBM33CDC14BNUSAP1PDS5ACTNNA2CREBBPFADS1KLF12ZMYM2LRMPGRHPRIFFO1TADA2ACLIP1EPS15L1STRBPPAN3COG2ERGIC1DDX17ZDHHC4FABP6ARHGAP26CABIN1BARD1
Genes (36): OAT ELP2 IRAG2 MMS19 TBCK CTNNA2 CREBBP FABP6 LIG3 ZDHHC4 CLIP1 COG2 PAN3 DDX17 IFFO1 ERGIC1 PDS5A GRHPR STRBP ATIC BARD1 KLF12 ANKRD42 ZMYM2 CDC27 CABIN1 DENND5A ARHGAP26 TADA2A HERC1 CDC14B STXBP5 RBM33 EPS15L1 FADS1 NUSAP1
